Gene lists read by software from the paper's tables and supplementary files (Rummagene). Names were converted to human gene symbols, whatever the organism studied; row order is not kept.

Genes (111): VEGFC, TNFRSF1A, MAP3K8, MAP2K4, BIRC3, IRF1, FAS, CXCL1, EDN1, MAP3K7, FADD, JAG1, IL15, CXCL5, RELA, MAPK11, CASP7, MAPK8, RIPK1, TRADD, MAPK1, MMP9, MAP2K6, MAP2K3, MAPK13, CREB3L3, LTA, PIK3R1, DAB2IP, MAPK9, CSF2, CREB3L4, MAP3K5, IL18R1, CASP8, TNFAIP3, AKT2, IL1B, RIPK3, IL6, CCL2, BIRC2, CCL20, TNF, SELE, CSF1, FOS, TRAF5, MMP3, CXCL3, BCL3, CXCL2, VCAM1, TNFRSF1B, CEBPB, MAPK14, PTGS2, ATF4, LIF, CREB5, TAB3, TRAF2, CREB3L2, MAP3K14, TRAF3, RPS6KA5, CXCL10, IKBKG, PIK3CD, ATF2, MAP2K1, CASP3, ICAM1, JUNB, CREB1, MMP14, PIK3R3, TAB1, NFKB1, CX3CL1, TRAF1, CXCL6, ATF6B, CASP10, IKBKB, MAPK3, BAG4, MAPK10, CCL5, ITCH, MLKL, AKT1, NFKBIA, MAP2K7, NOD2, CREB3L1, CREB3, PGAM5, TAB2, JUN, SOCS3, DNM1L, AKT3, CHUK, IFNB1, CFLAR, PIK3CB, MAPK12, PIK3CA, PIK3R2, RPS6KA4
Column: mmc16.xlsx-Table_S5_Talukdar_et_al-GeneID; mmc16.xlsx-Table_S5_Talukdar_et_al-ENSEMBL

Genes (211): LPAR1, FGF7, PPP1CC, FN1, GNG12, CHRM2, PIP5K1A, PTK2, ARPC5, MYLK, CFL1, APC2, PFN3, FGFR2, ITGAX, RHOA, GNA12, FGFR4, ABI2, CXCL12, TIAM1, CHRM3, EZR, ARAF, PDGFC, DOCK1, PIK3R1, ROCK2, ITGA3, PAK2, PFN4, LIMK1, PFN2, SSH1, PAK3, ITGAM, IQGAP2, NCKAP1, MYLK4, ACTN1, SCIN, BCAR1, ENAH, FGF19, RRAS, PDGFRA, ITGB2, SLC9A1, MYL10, PDGFB, FGF6, DIAPH3, FGF21, MYL7, FGD1, PIP5K1B, PPP1CA, VAV1, ITGAL, FGF8, MYH9, MAPK1, MYL2, GNA13, INS, CYFIP1, SOS2, SSH2, PDGFD, MYH10, GSN, ITGA10, PIK3R2, SRC, FGF16, ITGA1, FGF17, ARHGEF4, FGF9, IQGAP3, APC, ITGB5, ACTB, PAK4, ITGB6, PIP4K2B, RAC2, MYLK3, FGFR1, ITGB4, CRK, PIK3CA, ITGA11, PIKFYVE, PFN1, CHRM5, CXCR4, KNG1, LPAR4, MRAS, ITGAE, FGFR3, MSN, PIK3CB, ITGA2B, CYFIP2, MAP2K1, ITGB8, ITGAD, ITGA2, CHRM1, DIAPH2, CRKL, LPAR2, PIP4K2C, MAPK3, MYH14, BDKRB2, EGF, PDGFRB, PIP5K1C, CDC42, MYLK2, LIMK2, FGF22, F2, MYL12A, TMSB4X, PAK1, FGF3, ITGA6, MAP2K2, LPAR5, FGF18, ARPC1B, HRAS, MYL5, GIT1, KRAS, ITGA7, BRK1, EGFR, ITGA8, SSH3, ARPC5L, VAV2, ITGB1, RDX, ITGB3, INSRR, PPP1R12A, ARPC4, ARHGEF7, ARHGEF12, WASF2, SPATA13, FGF10, ITGA9, FGD3, FGF1, NCKAP1L, ARHGEF1, ITGA5, PPP1R12C, MYL11, ACTG1, BRAF, DIAPH1, BAIAP2, ITGAV, VCL, MYL9, RAC3, PDGFA, PXN, NRAS, CHRM4, VAV3, ITGA4, PPP1CB, RRAS2, WASF1, F2R, PIP4K2A, FGF23, ACTN4, MOS, WASL, ARHGEF6, TMSB4Y, MYL12B, PAK6, ITGB7, FGF20, PIK3R3, PIK3CD, ARPC1A, ARHGAP35, RAF1, BDKRB1, FGF5, ROCK1, FGF4, PPP1R12B, CFL2, SOS1, ARPC2, ARPC3, FGF2, RAC1, IQGAP1
Column: mmc14.xlsx-Table_S3_Talukdar_et_al-GeneID

Genes (210): FN1, PIK3CD, RRAS2, DIAPH2, ARHGEF4, SOS1, PFN3, FGF4, PIK3CA, PIP5K1A, FGF6, SOS2, ARPC3, FGF8, PPP1CB, FGF21, PDGFD, PPP1CC, ARHGEF7, SSH1, MAPK1, IQGAP1, DIAPH3, ARPC1B, ACTN1, ITGB2, ITGB1, ARHGEF1, WASF1, ARPC4, APC, GSN, APC2, CHRM1, BCAR1, SSH2, SPATA13, RAC3, TMSB4X, FGF1, FGFR3, GIT1, PDGFRB, PPP1R12C, F2, FGFR2, CHRM2, ABI2, PIP5K1B, RAF1, MYL12B, CYFIP1, PPP1R12A, IQGAP2, FGF9, RHOA, PIK3CB, ITGAV, FGF5, FGFR4, ENAH, BRAF, ARHGEF12, PIKFYVE, EGFR, ITGA5, RDX, FGF7, CRK, MYH9, F2R, ITGB4, NRAS, BRK1, VAV2, CHRM5, PTK2, LPAR2, ITGB3, PIP5K1C, SCIN, MYLK3, ROCK2, ITGAX, PIK3R3, ARHGAP35, ITGA6, LPAR1, FGFR1, PAK1, ITGA10, RAC2, DIAPH1, MYL11, FGF18, MYLK4, ACTN4, GNA12, ROCK1, KNG1, ITGAL, PXN, MYL10, FGD3, MOS, ARPC2, PIP4K2A, PIK3R2, FGF20, FGF22, ACTB, EZR, PPP1CA, RAC1, TIAM1, FGF3, IQGAP3, MRAS, VCL, WASF2, ITGA3, MAP2K1, FGF23, CFL1, PDGFC, MYL12A, FGF19, ITGA8, PFN2, ITGB5, NCKAP1, FGF17, MAP2K2, INS, SLC9A1, PFN1, MYLK2, TMSB4Y, MYLK, GNG12, ITGAE, PPP1R12B, RRAS, PIK3R1, MYL9, MAPK3, ITGA11, PDGFA, ITGAD, CDC42, CRKL, LPAR4, MYL2, PIP4K2B, PAK2, PAK3, MYL5, PIP4K2C, ARPC5L, CFL2, VAV3, LIMK2, MYH14, CHRM3, ITGA1, HRAS, CHRM4, VAV1, SRC, CXCR4, PFN4, ARAF, ARPC1A, GNA13, ITGAM, ITGB6, ARPC5, ITGB8, ITGA9, NCKAP1L, FGD1, ITGA4, EGF, BDKRB2, CXCL12, LIMK1, WASL, ARHGEF6, CYFIP2, DOCK1, FGF10, MSN, SSH3, PAK4, ITGA7, PDGFRA, MYL7, KRAS, LPAR5, FGF2, ACTG1, INSRR, ITGA2, ITGA2B, MYH10, BAIAP2, FGF16, BDKRB1, ITGB7, PDGFB
Column: mmc14.xlsx-Table_S3_Talukdar_et_al-ENSEMBL

Paper: PMC10007709
